Gene lists read by software from the paper's tables and supplementary files (Rummagene). Names were converted to human gene symbols, whatever the organism studied; row order is not kept.

Genes (7): SOD1, SWAP70, ROCK2, RIPK1, TBK1, RIPK3, ROCK1
Column: jciinsight-10-180507-s039.pdf-15-Phospho-_Ser_Thr_PKA_Substrate

Paper: PMC11949073
